Paper: PMC8378235
Source: Rummagene, which extracts columns of genes from supplementary tables. Genes are given as human symbols even where the study used another organism, and not in the table's order.

Column: Table_1.XLSX-TableS1_2-Unnamed_1
Caption: 5A. The significantly up- and downregulated genes for both cell types are presented in **Supplementary Table 1**  Click here for additional data file
Genes (685): STARD9, BGN, TM7SF2, RHBDF1, HRAS, PRXL2A, F2RL3, TMEM259, ANAPC15, ORAI3, CCN1, TXN2, RPS24, STUB1, LASP1, OSTC, TMEM219, KDELR2, WASF1, SOCS2, TNK2, DDA1, CLPP, ARHGEF15, RBM3, ACSM3, MPC1, TRPV2, GPRIN3, ITGB1BP1, MARCHF4, RHOJ, PHF10, PYCR1, FADS1, AURKAIP1, ALDOA, CELF1, METTL26, BIN1, INHBB, ST6GALNAC4, JUND, STK32C, DPH3, UCP2, LRRC59, MIIP, SLC33A2, ME1, CALD1, CMKLR2, FBXL19, CHST15, JOSD2, RPL23A, PGP, MRPS15, SDF2L1, RPL8, SMS, RPL3, ZNHIT1, MAP2K1, CTDSPL, TCF4, HMOX1, RPS7, TRAF3IP2, ICAM2, CDK17, CMTM2, SLC12A2, CDC42EP3, CHCHD10, ERGIC1, SMTN, MAP1A, PHLDA2, NEFL, AK1, WNT5A, SRP14, MAP2K3, RPL7, HYOU1, TIMM13, MVD, SNRPN, INO80E, AKT1S1, OLA1, IMP3, GFUS, TEX9, CDC42EP2, MAP4, AHCY, EEF1D, RNF167, GALNT1, DEPP1, NPC2, KIF1C, LGALS1, SCO2, MICALL2, AMD1, LPIN1, PRDM1, PIM3, CAV1, GUK1, ANXA6, RABAC1, EDN1, SIRPA, ABCG1, GTF3A, NDUFB8, GPX3, MXD4, MTDH, PRELID1, ZDHHC9, MYL6B, GFOD1, MT-CYB, DRC1, SH3BGRL3, RPL36A, APLN, APRT, SPHK1, ADGRL3, SNX10, GNG2, SSNA1, TRAPPC1, HSPA1A, LDHA, MSRB1, TMEM135, TIPARP, ZFAND2A, MICA, DIPK2B, RPL19, ESYT1, COA8, EFCAB14, HOXB5, RAB15, SQLE, XPO6, ATP5F1D, GNB1, AP3D1, PABPN1, NUDT16, DRC11, COMT, EFHC1, GFM1, NME3, CASP10, RPL10A, CLDN5, PABPC4, NAXE, GTF3C6, CLTB, CGNL1, PFN1, CREB3L1, CAMLG, KLF3, HOMER3, EPHX4, FLNA, SLC27A5, EHD1, LY6H, MT-ATP6, TIMM17A, POLR3H, RAC2, PCBP4, DOCK9, S100A10, SRM, DIPK1B, WSB1, RTN4, VWF, LTBP2, CD24, GPM6B, MT-ND4, DNAJC2, MT-CO3, MYH10, SELENOW, CDKN2A, EEF1B2, SSU72, VASH1, RPS18, BTG1, GPC4, VDAC2, SLC46A3, COX4I1, BCL7C, MLF1, S100A6, JTB, GCHFR, SSH2, CACNG8, MYL9, EIF4E2, ADD3, MT-ND1, PRSS23, MZT2B, MAPK13, SHMT2, FSCN1, NT5DC2, MGAT2, ATF3, EPOR, PBXIP1, PABPC1, IER3, MAP2K2, CDC42EP5, INTS3, TUBA4A, RPL29, NAA10, SH3BP2, CCT3, SEPTIN9, SLC38A1, RPS5, RPS4Y1, COL5A1, EIF2B2, DCXR, ARHGEF28, FAM174B, CCND1, LYRM1, RPL15, ACKR3, PTP4A2, RPS27A, TRIM16, MAVS, SLC7A1, TIPE1, DENND2A, USP31, NHP2, MLLT11, MAFF, WFS1, SMAD1, EBF3, RAC3, PCSK7, ATF4, MEX3B, INSIG1, FDPS, DEF8, SHC1, WARS1, KLF6, PIK3CG, YKT6, CDV3, SPRED2, ZNG1A, RPS10, IQSEC3, TMEM178A, C20orf204, DHCR7, CDC42BPA, TMEM183A, AKAP13, SNCG, GRPEL2, ARCN1, CCND2, CISD3, OSBPL10, TPM2, TP53I11, GCSH, STEAP1B, MAP1LC3B, VKORC1L1, HIKESHI, SHISA4, MAP3K7CL, PRDX5, EEF1A1, KCNK6, ECE1, CPEB2, FRMD4A, NUDT4, SLC25A3, HOPX, GPI, N4BP3, MRFAP1, MEIS2, ALDH2, RALA, BABAM1, SREBF1, ODC1, UBA6, LSS, AFAP1L1, RPS3, MCAM, RGCC, PRND, TAGLN, FN1, BOK, HSPB1, PSMD13, CALHM4, UNC13B, TSPAN15, ACLY, ADAMTS7, HYCC1, CALM1, POLDIP2, FAAP20, DHX32, DOK4, DLL3, MAPKAPK2, YDJC, TLNRD1, HES6, NUDT8, CHLSN, FADS3, MRPL15, TSPO, YBX3, SERPINB4, PSMA2, IDH1, RAB5IF, SH3BP5, PHACTR1, PHLDA1, GRK5, IRF3, HDLBP, CYB5R1, FAM43A, COX20, MYO1B, RORA, RPL7A, RPL9, CXADR, RPS3A, GNAI2, NENF, UBC, RASSF2, IGF2, MARK1, PREX1, MORF4L2, EIF1, RPS19BP1, CALHM5, PPDPF, CEACAM21, TPT1, SSR3, TMEM97, WASF2, GPC6, LXN, RTL10, PWP1, PRR13, CD34, RGS20, PGD, BCAT1, SOX11, B3GALT6, EPS8L1, MPG, RRP36, HCFC1R1, NBDY, THEMIS2, FASN, PYM1, PCBD1, EIF3H, ZSWIM7, MTSS1, RPL12, LRRFIP1, IDI1, EIF3E, BCL2L11, CPT1C, KIF1A, MYZAP, DEDD2, RPL17, ITM2C, SLC29A2, KCNA5, BTF3, SLC25A1, BASP1, KIT, GAPDH, TUBA1B, RPL22L1, RHBDF2, LAMA4, PLXNA3, RNF144A, NT5C3B, YWHAG, CFAP119, HDDC2, SULF2, ARL6IP4, MYC, HOXB6, IMPDH2, MMAB, FADS2, ARHGEF7, VIM, TXN, HSPD1, FNDC3B, ADM, GPR162, HIGD2A, SCD, DOCK8, THSD1, TMEM44, VAT1, ACAT2, FAM124B, SOX18, PXDN, SOD2, RPL13A, VSTM1, ICAM3, PPP1R14B, EEF2, MARVELD1, SLC2A6, WDR26, RPSA, SND1, KDELR3, CORO1C, RPL6, CANX, RPL5, AIDA, CDYL, ARPC3, DBI, FAH, TAF9, PEDS1, SORBS2, RPS2, FAM174C, UBE2F, ADGRE5, PPA1, LRATD1, MGST1, NOP53, SNF8, C2CD4B, MRPS12, TGFBRAP1, PRKAR2A, MT-CO2, UBE2M, SPTAN1, WSCD1, RRAS, EMD, PNPLA3, RPLP0, RNF157, RPS6, RAB13, DESI1, PCYT2, GLRX, ZBTB7B, MXRA7, CHST1, UBALD2, MGLL, FNDC5, YBX1, METRN, TXNL4A, ST3GAL5, RPS6KA2, FAM89A, LSM10, RPL18A, RNF19A, EIF4G2, SERINC2, CITED4, ISG15, DAAM1, NES, GAS2L3, CRELD2, ERG28, RPL4, ITGA9, DOK3, GADD45GIP1, GLIPR2, TXNRD2, MYO5C, CBLN1, P4HB, RPL14, EMILIN2, SCN3B, ILDR2, PDLIM2, DTNBP1, EBP, RACK1, RPL13, MGMT, TAF1, HLX, TMEM167A, ARHGDIA, SERP1, PYCARD, FMNL3, HOXD1, TMCC1, SERPINB3, ADAM19, RNASE1, MME, OGFRL1, RPL18, TNFSF10, MSMO1, ANGPT2, KALRN, GSTP1, EIF3F, RAB3D, SLC9A1, ACE, HMGCS1, BZW1, TMSB4X, SLC39A14, SEC61A1, SIN3B, NEIL1, ADA, VEPH1, RPL11, RPLP1, UBTD1, PGF, ADM5, EIF4EBP1, AGAP1, CREM, FDFT1, MPC2, STXBP1, PLXNA2, PCDH12, NETO2, TMEM120A, SEMA6A, FLNB, PALD1, TKT, PRDX6, OLFML3, IDS, EIF3G, LDLR, MYH9, ANK2, GAS1, HSP90AA1, BCHE, HSD17B12, RPS11, TACC1, DHCR24, RPS4X, TUBE1, RPS9, SEMA6B, SLC2A4RG, LPCAT3, PTPRF, RPL10, INO80C, KRT18, PKIB, YIPF1, OAZ1, HIF1A, CYB561, MT-ND5, ANKRD9, MPST, CXCR4, STK25, FREM1, POPDC3, SIRAL2, NACA, SLC46A1, CCDC88C, YIF1A, SCN9A, PLCB3, COL27A1, ITPKB, YWHAZ, RPS13, PPARGC1B, THBD, G6PD, CHCHD2, NME4, MT-CO1, TBX1, MT-ND2, SULT1A1, APOC1, ANXA3, LYPLA1, RPL26, PKIG, AP3S1, SLC25A6, PPP2R3A, ACOX1, JPT1, MTHFD2

Column: Table_1.XLSX-TableS1_2-Coculture_CMs_vs_Monoculture_CMs
Caption: 5A. The significantly up- and downregulated genes for both cell types are presented in **Supplementary Table 1**  Click here for additional data file
Genes (124): SEC61A1, EHD2, ENG, NEDD8, SDC3, FXYD5, PACS1, TMSB4X, CALU, ABRACL, IGFBP3, MT-CO2, DSP, GNG11, RASL11B, TGM2, EFNB2, USP18, PRSS23, LAPTM4B, ESM1, THBS1, PXDN, A2M, ANXA1, SORT1, P3H2, HES1, ADGRL4, LIMS1, EVA1B, SLC38A2, ATP13A3, VAMP5, CD9, S100A10, MASP1, VCAN, ITGA5, CD276, TMEM141, ADGRG6, APLN, IGFBP2, BMP2, S100A11, HPGD, ESAM, ID1, RAMP2, ETV4, NES, TFPI2, DGKI, CAPN2, SPRY4, CDC50A, PLVAP, PECAM1, NICOL1, PHLDA1, ATP1A1, EPHB3, PLOD1, SPARC, IVNS1ABP, MMP15, CLCN5, KCTD10, GFOD1, CD34, KDR, TM4SF1, P3H4, ARPC1B, TMSB10, CGNL1, FN1, CLDN5, JAG1, PTMA, S100A6, SH3BGRL3, PLEKHM2, LYPD6B, ITGB5, P4HB, ASPNAT, HES4, SERPINH1, ID3, SPP1, COTL1, TSPAN18, MARCKSL1, MFGE8, ACTB, H2AZ1, FLT1, F2R, RBM38, SPOCK1, ETV5, TMEM185A, CCDC85B, PLXNA2, CSRP1, KCTD17, TAGLN2, CD93, SHC1, LIMD2, ARHGDIB, EGFL7, ROR1, PCDH17, VASH1, IFITM2, PLXND1, HSPG2, BAMBI, CD59, CYBA, TNFRSF21

Column: Table_1.XLSX-TableS1_2-Unnamed_3
Caption: 5A. The significantly up- and downregulated genes for both cell types are presented in **Supplementary Table 1**  Click here for additional data file
Genes (109): CCDC34, NDUFC1, PGAM2, NDUFB4, TCAP, RPL14, MDH2, MYOZ2, LRRC10, NDUFB11, SRP14, EIF3E, RPS15A, AP1S2, SERPINI1, HSPB3, NPM1, FAM124A, TUBA1A, HSPB7, FGF18, LDHB, UQCRFS1, COX4I1, ATP5ME, NREP, EIF1, COL21A1, FTH1, ATP5F1C, CFL2, COX6A2, AK1, PFDN5, NDUFB8, SLC8A1, NDUFA13, ATP5F1B, JUN, SLC25A5, METTL5, ATP6V1G2, BLVRB, PRDX2, ATP5PO, RPL10, MARCHF11, FITM1, RPL10A, MRPL15, ZFP36L1, ETFB, LGALS3, PSMB6, NDUFA1, SAP18, FAU, DNPH1, ECH1, HIPK2, KLHDC2, RPL5, EGR1, RPL7, FXYD6, NDUFV1, MORF4L1, RPL36A, ZNF106, TPM1, RPL17, RTN4, TCEA3, TUBA1B, MDH1, HSPB1, FTL, UQCR11, YWHAE, RPL21, TP53I3, UQCR10, COX7B, COX5B, PAIP2B, NDUFB1, PRKAA2, RPL26, ATP5MJ, RBX1, PPDPF, RPL35A, TIPRL, BEST1, RPS10, ATP5IF1, STOML2, MT1E, RPL3, MLIP, IFIT1, PSMA2, HMGN3, SMIM19, ATP5MC2, RPS8, UBE2E2, UQCRB, COX7C
